Paper: PMC10237385
Source: Rummagene, which extracts columns of genes from supplementary tables. Genes are given as human symbols even where the study used another organism, and not in the table's order.

Column: pone.0286507.s004.docx-0-Markers
Caption: Flour 700, CD16-APC-Cy7, CD69-PerCPCy5.5, CD38-BV711, HLA-DR-PE-CF594, NKG2C-PE, NKG2A-APC, CD57-FITC, PD-1-BV421, NKp30-PE-Cy7, NKp44-PE-Cy7, and NKp46-PE-Cy7 (**S1 Table**)  Antibodies used for cell phenotypic and intracellular staining characterization.(DOCX)  Click here for additional data file
Genes (10): B3GAT1, CD14, CD19, CD38, CD69, KLRC1, KLRC2, LAMP1, NCAM1, NCR3
